Paper: PMC11563688 (part 4 of 11)
Gene lists read by software from the paper's tables and supplementary files (Rummagene). Names were converted to human gene symbols, whatever the organism studied; row order is not kept.

Column: jci-134-173448-s027.xlsx-FV4_vs_VSMC_FV1_3_7-gene
Genes (1618): AARS1 ABCC5 ABCC9 ABCE1 ABCF1 ABHD4 ABHD5 ABI3BP ABRA ACADSB ACOT2 ACP1 ACTA2 ACTG2 ACTN1 ACTN4 ACTR1A ACVR1 ADAM33 ADAMTS1 ADAMTS10 ADAMTS15 ADAMTS2 ADAMTS5 ADCY5 ADCY6 ADGRL1 ADGRL2 ADIPOR1 ADRM1 AEN AFAP1 AGL AHNAK AHNAK2 AK1 AK6 AKAP13 AKAP6 AKAP9 AKIRIN1 AKIRIN2 AKR1A1 AKT1S1 ALDH2 ALYREF ANAPC5 ANGPTL2 ANK2 ANKRD1 ANKRD12 ANKRD44 ANP32B ANTXR1 ANXA1 ANXA2 ANXA5 ANXA6 ANXA8 AOC3 AP3S1 APEX1 APLP2 APP AQP1 ARF1 ARF4 ARF6 ARGLU1 ARHGDIA ARHGEF1 ARHGEF12 ARHGEF17 ARHGEF25 ARL1 ARL4A ARL5A ARL6IP5 ARL8A ARPC1B ARPC2 ARPC4 ARPC5L ARVCF ASAP2 ASB2 ASH1L ASNS ASPH ASPN ASS1 ATF1 ATF4 ATF5 ATF6 ATF7 ATG12 ATOX1 ATP1A2 ATP1B2 ATP2A2 ATP2B4 ATP5F1D ATP5F1E ATP5IF1 ATP5MC1 ATP5MF ATP5MG ATP5MK ATP5PB ATP5PD ATP5PO ATP6V0E1 ATP6V1E1 ATP6V1G1 ATP6V1H ATRX ATXN10 AURKAIP1 AUTS2 AZIN1 B2M B3GALNT2 B3GALT1 BACE1 BAG1 BANF1 BAX BAZ2B BBC3 BCAM BCL2 BCL2L1 BCLAF1 BDNF BET1L BHLHE40 BICD1 BICD2 BIRC6 BLOC1S4 BNIP3L BOLA2 BOLA3 BOP1 BPNT2 BPTF BRAF BRD2 BRI3 BRIX1 BRK1 BSG BST2 BTF3 BTG2 BUD31 BZW1 C1QBP CACNA1C CACNA1D CACNA2D1 CACNB2 CALCRL CALD1 CALM1 CALR CAMK2D CANX CAPG CARD19 CARHSP1 CARNMT1 CARNS1 CASP12 CASP4 CAVIN1 CBLL1 CBX5 CBX6 CCDC107 CCDC124 CCDC141 CCDC3 CCDC42 CCDC68 CCDC82 CCDC86 CCDC88A CCN2 CCN5 CCND2 CCNG1 CCNL2 CCT2 CCT8 CD109 CD200 CD2AP CD44 CD63 CD81 CD9 CDC34 CDC42 CDC42BPA CDC42EP3 CDK2AP1 CDK2AP2 CDK6 CDKL5 CDKN1A CDS2 CDV3 CEBPB CEBPG CEBPZ CELF1 CELF2 CFH CFL2 CGREF1 CHAC1 CHCHD1 CHD1 CHD3 CHD4 CHD6 CHMP2A CHMP4B CHMP5 CIAO2B CIRSR CKAP4 CKB CKS2 CLDN3 CLIC1 CLK1 CLMP CLOCK CLSTN1 CLTA CLTB CLU CMPK1 CNBP CNIH1 CNIH4 CNN1 CNN2 CNN3 CNPPD1 COL14A1 COL15A1 COL18A1 COL1A1 COL1A2 COL3A1 COL4A1 COL4A2 COL4A5 COL4A6 COL5A1 COL5A2 COL6A1 COL6A2 COL6A3 COL8A1 COLEC12 COMMD3 COPB1 COPS2 COPS8 COPS9 CORO1C COX17 COX19 COX20 COX4I1 COX5A COX5B COX6A1 COX6B1 COX6B2 COX7A2 COX7B COX7C COX8A COXFA4 CPE CPED1 CPOX CPQ CREB3 CREB5 CREBRF CRELD2 CRIP1 CRIP2 CRIPT CRISPLD2 CRTC3 CRYAB CSPG4 CSPP1 CSRP1 CSRP2 CSTB CTDSPL CTNNA3 CTPS1 CTSD CTSH CTSL CTTNBP2NL CUEDC1 CWC15 CXCL12 CYB5R1 CYB5R3 CYCS CYSTM1 CYTH3 DACT3 DAD1 DAP DCAF8 DCLK1 DCN DCTN3 DCXR DDA1 DDIT3 DDIT4 DDIT4L DDOST DDR2 DDX17 DDX18 DDX21 DDX24 DDX39A DDX5 DEGS1 DENND2B DENND5B DERL1 DGKB DHRS3 DHX30 DIAPH2 DLC1 DMD DMPK DNAJA1 DNAJA2 DNAJB11 DNAJB4 DNAJB5 DNAJB6 DNAJB9 DNAJC2 DNAJC3 DNAJC9 DNMT3A DNTTIP2 DOCK10 DOCK7 DOP1A DPM3 DPYSL3 DRAP1 DSP DST DSTN DTNA DTX3 DUT DYNLRB1 EBF1 EBNA1BP2 ECH1 ECM1 ECM2 EDA2R EDF1 EEF1A1 EEF1B2 EEF1E1 EEF1G EEF2K EEIG2 EFHD1 EGR1 EHBP1L1 EI24 EIF1 EIF2B2 EIF2S1 EIF2S2 EIF3A EIF3B EIF3C EIF3D EIF3E EIF3G EIF3H EIF3I EIF3K EIF3M EIF4A1 EIF4A3 EIF4EBP1 EIF4G3 EIF5 EIF5A EIF6 ELN ELOB ELOC ELOF1 EMC10 EMC6 EMC7 EMILIN1 EMP1 EMP3 ENAH ENC1 ENPP2 ENTPD1 ENY2 EPHA3 EPHX1 EPRS1 ERH ERRFI1 ESD ESYT2 ETF1 ETHE1 EXOC4 F2R FABP3 FABP4 FADS3 FAM107B FAM135A FAM13C FAS FAT4 FAU FBLIM1 FBLN2 FBLN5 FBN1 FBXL22 FBXO2 FBXO30 FBXO32 FCF1 FCHSD2 FDX2 FGF2 FGL2 FIBIN FILIP1 FILIP1L FIS1 FKBP2 FLNA FMO2 FMO3 FN1 FNIP1 FOS FOSB FOSL1 FOXP2 FOXS1 FRY FRYL FST FSTL3 FTH1 FTL FTO FUCA1 FUS FXYD1 FXYD5 FYCO1 FYRD1 FZD2 FZD8 GABARAP GABARAPL1 GABARAPL2 GABPB2 GABRA3 GABRE GADD45A GADD45B GADD45G GAR1 GAS6 GASK1B GATAD1 GCLC GCLM GDF10 GDF15 GDI2 GFER GHITM GHR GJA1 GJA4 GJC1 GK GLIPR1 GLRX3 GLRX5 GMFB GNA13 GNAI2 GNAI3 GNB1 GNB4 GNG5 GNL3 GNPNAT1 GOLGA7 GOLGB1 GOLT1B GOT1 GPATCH8 GPC6 GPRASP1 GPX1 GPX4 GPX8 GRB14 GRINA GRIP2 GRPEL1 GSN GSTM1 GSTM2 GSTO1 GTF2H1 GTF2I GTPBP4 GTSE1 GUCY1A1 GUCY1B1 GUF1 GUK1 GXYLT2 H1-0 H1-2 H2AJ H2AZ1 H3-3B H4C8 HAX1 HBEGF HBP1 HCFC1R1 HDAC9 HDGF HELZ HERC1 HERPUD1 HIGD2A HINT1 HIP1 HJURP HM13 HMGB1 HMOX1 HNRNPA1 HNRNPA2B1 HNRNPF HNRNPH1 HNRNPK HNRNPL HNRNPR HOXB4 HPCAL1 HPRT1 HRAS HRCT1 HSBP1 HSP90B1 HSPA13 HSPA1A HSPA1B HSPA5 HSPA9 HSPB6 HSPB7 HSPE1 HSPG2 HTRA3 HUWE1 HYCC2 HYPK IDH2 IER3 IER3IP1 IER5L IFITM3 IFNGR2 IFRD1 IFT20 IFT81 IGF1R IGFBP2 IGFBP4 IGFBP5 IGSF9 IMP3 IMPACT INF2 INHBA INO80B INPP4A INSIG1 INSR INTS6L IQGAP1 IRAG1 IRF2BP2 ISCU ISLR ITCH ITGA1 ITGA7 ITGA8 ITGA9 ITGBL1 ITIH4 ITM2C ITPR1 ITPRIPL2 JPH2 JUN JUND KALRN KANK2 KANSL1L KAT6B KCMF1 KCNAB1 KCNMA1 KCNMB1 KDELR2 KDELR3 KDSR KIDINS220 KIF1C KIF3A KLF10 KLF6 KLHDC8B KMT2A KMT2C KNOP1 KPNA1 KPNA4 KRCC1 KRIT1 KRTCAP2 LAMA2 LAMA4 LAMA5 LAMB2 LAMC3 LAMTOR1 LANCL3 LARGE1 LARS2 LBH LDLRAD3 LENG8 LEPROTL1 LGALS1 LGALS3 LGR6 LHFPL6 LIMCH1 LIMS2 LITAF LLPH LMCD1 LMNA LMOD1 LNPEP LOX LPP LRP1 LRP6 LRRC17 LRRC59 LSM12 LSM4 LTBP1 LTBP2 LTBP3 LTBP4 LUC7L2 MACF1 MAEA MAF MAFF MAFG MAFK MAGED1 MAGOH MAGT1 MAK16 MANBAL MANF MAP1A MAP1B MAP1LC3B MAP2K3 MAP3K20 MAP3K7CL MAPK6 MAPK8IP3 MARCHF5 MARK1 MARVELD1 MAST4 MBD3 MBNL1 MCAM MCFD2 MCM6 MCRIP1 MDM2 ME1 MEA1 MECOM MED21 MED28 MED7 MEF2A MEF2C MEIS1 MEIS2 MERTK METAP2 METTL16 METTL9 MFGE8 MGAT2 MGAT4A MICAL2 MICAL3 MICOS10 MID1IP1 MIEN1 MIF MKLN1 MLEC MMP17 MMP2 MORF4L2 MPC1 MPDZ MPHOSPH10 MPV17L2 MRFAP1 MRPL12 MRPL20 MRPL30 MRPL32 MRPL33 MRPL43 MRPL51 MRPL52 MRPL54 MRPL57 MRPS14 MRPS18B MRPS24 MRTO4 MSI2 MSRB3 MTHFD2 MTPN MTSS1 MTUS1 MUSTN1 MXRA7 MYADM MYBL1 MYC MYCBP2 MYH10 MYH11 MYH9 MYL12A MYL6 MYL9 MYLK MYLK4 MYO9A MYO9B MYOCD MYOM1 MYOZ2 NAA50 NACA NACC2 NAPA NAPEPLD NARS1 NAV1 NAV2 NBEA NBEAL1 NCAM1 NCOR1 NDRG2 NDUFA1 NDUFA11 NDUFA12 NDUFA2 NDUFA5 NDUFA6 NDUFA7 NDUFAB1 NDUFB4 NDUFB6 NDUFB7 NDUFB9 NDUFS4 NDUFV2 NECAP2 NEDD4 NEDD8 NEDD9 NENF NET1 NEXN NFAT5 NFATC3 NFE2L2 NFIA NFIB NFKBIA NFKBIB NFU1 NHP2 NHSL2 NIBAN1 NIBAN2 NIFK NINJ1 NIP7 NISCH NKD1 NKTR NME1 NMT1 NOL7 NOL8 NOLC1 NOP10 NOP14 NOP58 NOS1AP NOTCH3 NOX4 NPC2 NPM1 NPNT NPR1 NPY1R NR2F2 NR4A1 NR4A2 NRBF2 NSD1 NSRP1 NTF3 NTRK3 NUAK1 NUCB2 NUCKS1 NUDCD2 NUDT4 NUP153 NUP62 NUPR1 ODC1 OGN OGT OLFM1 OLFML2A OPTC ORMDL3 OSBPL3 OSER1 OSR1 OST4 OXCT1 P2RX1 P3H3 P4HB PA2G4 PABPN1 PAK1IP1 PAM PAMR1 PARD3B PBX1 PBXIP1 PCBP1 PCBP2 PCDH7 PCM1 PCNP PCOLCE2 PCP4L1 PCSK5 PDAP1 PDCD5 PDCD6 PDE3A PDE4D PDE4DIP PDE5A PDGFB PDGFD PDIA3 PDIA4 PDIA6 PDLIM3 PDLIM5 PDRG1 PDS5B PDZD2 PEBP1 PEG3 PER3 PERP PFDN1 PFDN2 PFDN4 PFDN5 PFDN6 PFKP PGD PGF PGM5 PGRMC1 PHACTR1 PHACTR2 PHB2 PHC3 PHF5A PHIP PHKG1 PHLDA1 PHLDA3 PI15 PI16 PIK3R1 PIM1 PIM3 PKD1 PKDCC PKP4 PLA2G12A PLAT PLAUR PLCB1 PLCB4 PLCE1 PLEC PLEKHA1 PLEKHA5 PLEKHG2 PLEKHG3 PLEKHO1 PLIN4 PLK2 PLPP1 PLPP3 PLXDC2 PMEPA1 PMM1 PNISR PNO1 PNP PNRC2 POLE3 POLE4 POLK POLR1D POLR1F POLR2A POLR2E POLR2G POLR2I POLR2J POLR2K POMP POP5 PPIA PPP1CA PPP1CC PPP1R10 PPP1R11 PPP1R12A PPP1R12B PPP1R12C PPP1R14A PPP1R14B PPP1R15A PPP1R2 PPP1R9A PPP2CA PPP2CB PPP2R2A PPP2R5A PPT1 PRDM16 PRDM6 PRDX1 PRDX5 PRELID3B PRELP PRKG1 PRNP PRP4K PRRC2C PRSS23 PSAP PSAT1 PSENEN PSMA1 PSMA2 PSMA3 PSMA4 PSMA5 PSMA6 PSMA7 PSMB1 PSMB3 PSMB4 PSMB5 PSMB6 PSMC1 PSMC2 PSMC3 PSMC4 PSMC5 PSMC6 PSMD1 PSMD11 PSMD12 PSMD13 PSMD14 PSMD2 PSMD3 PSMD4 PSMD5 PSMD6 PSMD7 PSMD8 PSRC1 PTBP1 PTGES3 PTGIS PTGS2 PTMA PTP4A1 PTP4A2 PTPN12 PTPRD PTPRZ1 PXDC1 PYGM QPCT R3HDM1 RAB10 RAB11A RAB18 RAB1A RAB21 RAB5A RAB6A RABGEF1 RABGGTB RAC1 RACK1 RALA RALGAPA1 RAMP1 RAN RANBP1 RAP1B RAP2A RAP2B RARRES2 RARS1 RASAL2 RASGRP2 RASL12 RASSF1 RASSF3 RBM25 RBM3 RBM39 RBM5 RBM6 RBM7 RBMS3 RBMXL1 RBPMS RBPMS2 RCAN1 RCAN2 RELB RER1 RGS5 RHEB RHOBTB1 RHOC RIOK3 RND1 RNF11 RNF169 RNF181 RNF4 RNH1 RNPS1 ROCK1 ROCK2 ROMO1 RP9 RPL10 RPL10A RPL11 RPL12 RPL13 RPL13A RPL14 RPL15 RPL17 RPL18 RPL18A RPL19 RPL21 RPL22 RPL23 RPL23A RPL24 RPL26 RPL27 RPL27A RPL28 RPL29 RPL30 RPL31 RPL32 RPL34 RPL35 RPL35A RPL36 RPL36A RPL36AL RPL37 RPL37A RPL38 RPL39 RPL4 RPL41 RPL5 RPL6 RPL7 RPL7A RPL7L1 RPL8 RPL9 RPLP0 RPLP1 RPLP2 RPS10 RPS11 RPS12 RPS13 RPS14 RPS15 RPS15A RPS16 RPS17 RPS18 RPS19 RPS19BP1 RPS2 RPS20 RPS21 RPS23 RPS24 RPS25 RPS26 RPS27 RPS27A RPS27L RPS28 RPS29 RPS3 RPS4X RPS5 RPS6 RPS7 RPS8 RPSA RRAGC RRS1 RSL1D1 RSRP1 RSU1 RTN4 RUNX1 RWDD1 RXYLT1 RYR2 S100A10 S100A13 S100A4 S100A6 SAC3D1 SACS SAMD9L SAR1A SAR1B SARAF SAT1 SBDS SCAND1 SCAPER SCHIP1 SCN1B SCN2A SCUBE3 SCX SDC1 SDF2L1 SDHAF1 SEC11A SEC11C SEC22B SEC61B SEC61G SEC62 SELENOK SELENOM SELENOP SELENOS SEMA3A SEMA3C SEMA3F SEMA5A SERBP1 SERF2 SERINC1 SERP1 SERPINE1 SERPINH1 SERPINI1 SESN2 SET SETBP1 SETD5 SF3B4 SF3B5 SF3B6 SFPQ SFR1 SFRP2 SFSWAP SGCD SGCE SGMS2 SH3BGR SH3BGRL SH3GLB1 SH3PXD2A SIAH1 SIN3B SIVA1 SLC19A2 SLC20A1 SLC22A1 SLC24A3 SLC25A33 SLC25A36 SLC25A39 SLC25A4 SLC35B1 SLC38A11 SLC38A2 SLC39A6 SLC39A7 SLC3A2 SLC48A1 SLC4A3 SLC66A3 SLC7A5 SLC8A1 SLIT3 SLMAP SMARCA2 SMARCD3 SMCHD1 SMDT1 SMG1 SMG6 SMIM12 SMIM15 SMIM5 SMIM7 SMN1 SMNDC1 SMOC1 SMTN SNCG SNRNP70 SNRPA1 SNRPC SNRPD1 SNRPD2 SNRPD3 SNRPE SNRPF SNRPG SNU13 SNW1 SNX3 SON SORBS2 SORL1 SOST SOX4 SOX6 SPARC SPARCL1 SPATS2L SPCS1 SPCS2 SPECC1 SPEG SPINT2 SPTAN1 SPTBN1 SQSTM1 SRCAP SRM SRP14 SRP19 SRP72 SRP9 SRPK2 SRRM2 SRSF3 SRSF5 SRSF7 SRXN1 SSB SSBP2 SSNA1 SSR3 SSR4 SSU72 ST13 STIMATE STK38L STRAP STUB1 SULF2 SUMO1 SUMO2 SUMO3 SUN2 SURF4 SUSD5 SUSD6 SVIL SYF2 SYNC SYNE1 SYNE2 SYNPO2 TAB2 TACC1 TACC2 TAF7 TAFA1 TAGLN TAGLN2 TBC1D15 TBCA TBCB TBL1X TBPL1 TCAP TCEA3 TCEAL8 TCF7L2 TEAD3 TES TET1 TET2 TGFB1I1 TGFB2 TGFBR3 TGIF1 THBS1 THOC2 THOC7 THRA THRB THSD4 THYN1 TIA1 TIMM10 TIMM17A TIMM8B TIMP1 TIMP2 TIMP3 TIMP4 TINAGL1 TLE4 TLN1 TM6SF1 TMA7 TMBIM1 TMBIM4 TMCC1 TMCC3 TMED10 TMED2 TMED5 TMED7 TMED9 TMEM11 TMEM126A TMEM167A TMEM248 TMEM258 TMEM263 TMEM43 TMEM47 TMSB10 TMTC1 TMTC2 TMX2 TNFAIP1 TNFAIP3 TNFRSF11A TNFRSF11B TNFRSF12A TNFRSF1A TNIK TNNT2 TNRC18 TNRC6C TNS1 TNS2 TNXB TOB1 TOB2 TOMM20 TOMM22 TOMM5 TOMM7 TOP2B TP53 TPD52 TPD52L2 TPM1 TPM2 TPM4 TPPP3 TPT1 TRA2A TRAF5 TRAPPC4 TRAPPC6B TRIAP1 TRIB3 TRIM47 TRMT10C TRMT6 TRRAP TSC22D1 TSG101 TSPO TSR1 TSR3 TTC14 TTC19 TTC28 TTC3 TUB TUBA1A TUBA1C TUBB2A TUBB4B TUBB6 TULP4 TUSC2 TXN TXN2 TXNDC17 TXNIP TXNL1 TXNL4A TXNRD1 U2AF1 UACA UAP1 UBA52 UBALD2 UBAP1 UBAP2L UBB UBC UBE2B UBE2G2 UBE2I UBE2J2 UBE2L3 UBE2M UBE2S UBL5 UBN2 UBP1 UBR5 UBXN1 UBXN4 UCHL1 UFD1 UFM1 UGDH UNC45A UNC5B UNC5C UQCC2 UQCR10 UQCR11 UQCRB UQCRFS1 UQCRQ USE1 USP39 UTP3 UTRN VAPA VASN VAT1 VCAM1 VCAN VCF1 VCL VCP VDAC1 VIM VLDLR VMA22 VMP1 VPS13D VPS26A VPS36 VWC2 WASF2 WDFY1 WDR74 WDR89 WFDC1 WNK1 WSB2 WWP2 XPR1 YBX3 YIF1A YIPF4 YIPF5 YPEL5 YRDC YTHDF1 YTHDF2 YWHAE ZBTB16 ZBTB20 ZBTB4 ZC3H15 ZCCHC7 ZCRB1 ZEB1 ZEB2 ZFAND2A ZFHX3 ZFP36L1 ZHX3 ZMAT3 ZNRD2 ZWINT

Column: jci-134-173448-s014.xlsx-IC0-gene
Genes (547): ABCA1 ABCA9 ABCC5 ABRACL ACTB ACTG1 ACTR3 ADAM33 ADAP2 ADD3 ADGRE5 ADRB2 AHNAK ALCAM ALDH2 ANKRD12 ANP32A ANXA1 ANXA2 ANXA3 ANXA4 AP3S1 APBB1IP APH1B APOE APP APRT ARHGAP12 ARHGAP18 ARHGDIA ARHGEF3 ARID4A ARL4C ARPC1B ARPC2 ARPC3 ARPC4 ARPP19 ATF3 ATOX1 ATP2B1 ATP2B4 ATP5F1C ATP5F1E ATP5MC1 ATP5MC2 ATP5MC3 ATP5ME ATP5MF ATP5MG ATP5MK ATP5PD ATP5PO B4GALT6 BANK1 BASP1 BAX BCL2L1 BGN BLVRB BMP2 BOD1L1 BOLA2 BTF3 BTG2 C1QBP C4B CACNA1D CALR CAMK1 CAP1 CAPG CARD19 CBX4 CCDC50 CCL2 CCL24 CCL4 CCL7 CCL8 CCN2 CCR1 CCR2 CCRL2 CD163 CD300A CD300LD CD36 CD44 CD52 CD68 CD72 CD74 CD81 CD84 CD9 CDK6 CDKN1A CEBPB CFH CFL1 CFP CH25H CHD2 CHD9 CHP2 CIRBP CKB CLEC10A CLEC4D CLEC5A CLEC6A CLIC4 CLN8 CMPK1 CMTM6 CNDP2 CNIH4 CNN2 COLEC12 COLGALT1 COPE CORO1A COTL1 COX4I1 COX5A COX5B COX6A1 COX6C COX7A2 COX7B COX7C COX8A CP CPD CRIP1 CSNK2B CST3 CSTB CTSC CTSD CTSH CTSZ CX3CR1 CXCL1 CXCL16 CXCL2 CXCR4 CYB5R3 CYBA CYCS CYP27A1 CYTH1 CYTIP DAB2 DCLRE1C DCN DDX21 DENND4A DNAJA1 DNAJB1 DNAJB9 DOK2 DOK3 DPEP2 DSE DTNBP1 DUSP1 DYNLL1 ECM1 EFHD2 EGR1 EIF2S2 EIF3F EIF3I EIF4A2 EIF5A EIF5B ELOB EMP1 ENTPD1 EPS15 ERH ESD EZR F11R F13A1 FAM43A FAU FBXL20 FCER1G FCHSD2 FER FGD4 FLNA FN1 FNBP1 FOLR2 FOSB FTH1 FUNDC2 FURIN FXYD2 FXYD5 GADD45B GAPDH GAS7 GDA GDF15 GIMAP6 GLIPR1 GLUL GNGT2 GPR160 GPR34 GRAP GRN GSTM1 GTF2H5 HACD4 HAVCR2 HCST HELZ HES1 HEXA HEXB HGSNAT HINT1 HIP1 HLTF HPGD HSP90AA1 HSP90AB1 HSP90B1 HSPA1A HSPA1B HSPB1 HSPH1 ID2 IER5 IFI30 IGFBP4 IGFBP5 IGFBP7 IL16 IL1B IL33R IL6R ING2 INSIG1 INSR IQGAP1 IRF7 ITGA4 ITGA6 JUN JUND KCTD12 KDM7A KIF23 KLF3 KLHL9 KMT2A LACTB LAMTOR1 LAT2 LBR LCP1 LDHA LGALS1 LGALS3 LGALS3BP LGMN LIFR LILRA5 LMNA LPIN2 LPL LRP1 LRP6 LRRFIP1 LSP1 LTC4S LY6S LYVE1 MAF MAN2A1 MARCKS MCTP1 MEF2C METRNL MMP9 MPC1 MPEG1 MRC1 MRPL20 MRPL23 MRPL33 MRPL52 MRPL54 MRPL57 MS4A7 MSN MXD4 MYCBP2 MYH9 MYL12A MYL6 NAP1L1 NCF4 NDUFA1 NDUFA11 NDUFA12 NDUFA2 NDUFB5 NDUFB7 NDUFB8 NDUFC1 NDUFV3 NES NFXL1 NHP2 NME1 NMT1 NOTCH2 NR3C1 NR4A1 NT5DC2 NUPR1 OGA OGN OGT OLFML3 OPHN1 OTULINL P4HA1 PARP14 PBXIP1 PDIA3 PDIA6 PDLIM7 PEDS1 PF4 PFN1 PGLS PHLDA1 PILRA PKM PLA2G2D PLA2G7 PLAUR PLEC PLEK PLP2 PLTP PMEPA1 PNISR PNRC1 POLR2L PPP1CC PPP1R10 PPP1R14B PPP1R15A PRCP PRDX1 PRDX6 PRELID1 PSD3 PSMA3 PSMA7 PSMB3 PSMB6 PSMD8 PTAFR PTGS1 PTMS PTP4A2 PTPN1 QPCT RAB11A RALBP1 RAN RANBP1 RAPGEF6 RAPH1 RB1CC1 RBM3 REEP5 RGL1 RGS1 RHOC RIN2 RNASE4 RNASEL RNF150 ROMO1 RPL10A RPL11 RPL12 RPL14 RPL18 RPL19 RPL21 RPL22L1 RPL23 RPL24 RPL29 RPL3 RPL30 RPL31 RPL32 RPL34 RPL35 RPL36 RPL36A RPL36AL RPL37 RPL37A RPL38 RPL39 RPL41 RPL6 RPL8 RPLP0 RPS10 RPS11 RPS13 RPS15A RPS16 RPS18 RPS19 RPS2 RPS20 RPS21 RPS24 RPS25 RPS26 RPS27A RPS27L RPS28 RPS4X RPS8 RPSA RTCB RUNX3 RWDD1 S100A10 S100A4 S100A6 SAMD4A SAMD9L SAMSN1 SBF2 SCIMP SCPEP1 SDC4 SEC61B SEC61G SELENBP1 SELENOP SEMA4A SERBP1 SERPINB8 SERPINE1 SERPINF1 SESN1 SETD5 SFRP2 SFT2D2 SGK1 SH3BGRL3 SKIL SLAMF9 SLC15A3 SLC25A37 SLC25A5 SLC29A1 SLC40A1 SLC43A2 SLC6A6 SLC9A9 SMDT1 SNRPD1 SOCS3 SPARC SPCS1 SPECC1L SPP1 SPTBN1 SRP9 SRSF5 SSH2 SSR4 ST3GAL6 ST8SIA4 STAB1 STARD8 SWAP70 SYK SYNE2 TAF10 TAGLN TASOR TBXAS1 TCF4 TCN2 TENT5A TFRC TGFBR1 TIMD4 TIMM10B TMCC1 TMEM160 TMEM176A TMEM176B TMOD1 TNFSF9 TOMM20 TPM4 TREM2 TRIM25 TSPAN4 TSPO TTC3 TUBA1C TUBB TUT4 TUT7 TXNIP UBC UCP2 UQCR10 UQCR11 UQCRQ USP24 UTP14C VDAC2 VIM VSIG4 WDR1 WWP1 YPEL3 ZBTB20 ZEB2 ZFP36 ZFP36L2 ZSCAN26

Column: jci-134-173448-s014.xlsx-IC1-gene
Genes (1270): AAGAB AAMDC ABCE1 ABI1 ABI3 ABL1 ACADM ACAT1 ACBD5 ACBD6 ACLY ACTL6A ACTN4 ACTR2 ACTR3 ACTR5 ADAMTS10 ADD1 ADIPOR1 ADK AEBP1 AEBP2 AFF4 AFTPH AGO2 AGPAT1 AHCTF1 AHCYL2 AHNAK AKAP13 AKAP9 AKIRIN2 AKT1S1 ALKBH5 AMD1 AMMECR1 ANAPC16 ANAPC5 ANKIB1 ANKRD11 ANKRD12 ANKRD27 ANKS1A ANP32A ANXA2 ANXA5 AP1AR AP1G1 AP2A1 AP2S1 AP3B1 AP3D1 AP3S1 APC API5 APOE APRT APTX AQP11 AQR ARF3 ARF5 ARFGEF1 ARFRP1 ARHGAP1 ARHGAP10 ARHGAP15 ARHGAP31 ARHGAP4 ARHGEF3 ARHGEF6 ARID1B ARID3A ARID4B ARIH1 ARL14EP ARL4A ARL6IP1 ARL8B ARMC8 ARPC4 ARPC5 ASCC3 ASH1L ASXL2 ATAD1 ATF2 ATF7 ATG101 ATG12 ATG16L2 ATG2A ATG5 ATIC ATL2 ATM ATP11B ATP2B1 ATP5MF ATP5MK ATP5PD ATP6V0A2 ATP6V0E1 ATP6V1D ATP6V1E1 ATRX AUP1 AZIN1 B4GALNT1 BACH2 BASP1 BAZ2B BCCIP BCL10 BCL2 BCOR BDH1 BDP1 BEND5 BGN BICD2 BLTP3B BOD1L1 BRAP BRCC3 BRD1 BRD3 BRD9 BRIX1 BRK1 BROX BRPF1 BTBD10 BUD23 BZW2 C12orf57 C1GALT1 C1QB C1QBP C2CD5 CALD1 CALM2 CALR CALU CAMK4 CAMKK2 CAND1 CAPRIN1 CARD11 CASP8AP2 CBFA2T3 CBLL1 CBR1 CBX1 CBX6 CCDC12 CCDC127 CCDC22 CCDC50 CCDC82 CCDC88A CCM2 CCN2 CCNDBP1 CCNH CCNT1 CCT3 CCT5 CCT8 CD2 CD24 CD28 CD47 CD5 CD53 CD69 CD74 CD81 CD8B CD9 CDC123 CDC25A CDC37L1 CDC40 CDC42SE2 CDC50A CDCA7 CDIP1 CDK13 CDV3 CENPA CEP57L1 CEP85 CERS2 CERS5 CGGBP1 CHCHD1 CHCHD3 CHD3 CHD8 CHIC2 CHMP4B CHP1 CHRNA9 CHTOP CHUK CIAO1 CIRBP CIRSR CIZ1 CLCN3 CLEC2D CMC1 CMIP CMPK1 CNN1 CNN3 CNP CNPY2 CNST CNTRL COL1A2 COL3A1 COMMD2 COMMD4 COP1 COPA COPE COPG1 COPS6 COPS9 COX17 COX5A COX7A2 COX7C CPE CPEB4 CPOX CREB1 CREBBP CREBZF CREG1 CREM CRTC2 CS CSNK1G1 CSNK2A1 CSNK2A2 CSTF3 CTCF CTSB CTSD CTSL CWC15 CXCR4 CYB5A CYB5R3 CYC1 CYRIB CYTH2 CYTIP DAP DCAF5 DCAF6 DCP2 DCTN3 DCTN4 DCUN1D1 DDB1 DDIT3 DDX18 DDX39B DDX3X DDX3Y DDX46 DDX52 DDX54 DENND4C DESI1 DGCR2 DGKE DHRS1 DHX30 DHX36 DIDO1 DKK3 DLAT DLG4 DLGAP4 DNAH8 DNAJA1 DNAJB6 DNAJB9 DNAJC13 DNAJC15 DNAJC19 DNAJC5 DNTTIP2 DOCK8 DOP1B DPH6 DPM3 DSTN DTX3L DTYMK DUSP1 DUSP10 DUSP11 DUSP2 DUSP5 DYNC1I2 DYNLL1 DYNLT5 DYRK1A E2F4 EDRF1 EGLN2 EGR1 EIF1B EIF2S2 EIF3C EIF3L EIPR1 ELAVL1 ELN ELOA ELOB ELOF1 ELOVL5 ELP5 EMC10 EMSY EP400 EPB41 EPB41L2 EPC1 EPC2 EPM2AIP1 EPRS1 ERBIN ERRFI1 ETAA1 ETF1 ETHE1 ETNK1 ETS2 EXOC4 EXOC6B EXOSC5 EXOSC8 EXT1 FAM107B FAM117B FAM120A FAM13B FAM168A FAM168B FAM50A FAM53B FAM76B FAU FBLN5 FBXO30 FBXO38 FBXO9 FCF1 FCHSD2 FEM1A FERMT3 FGFR1OP2 FHL1 FIP1L1 FKBP1A FKBP4 FKBP5 FMO2 FN1 FOSB FOSL2 FOXP1 FRG1 FSTL1 FTH1 FUNDC2 FUS FXR1 FXYD5 FYN G3BP1 GABARAP GABPB1 GABPB2 GADD45A GADD45B GALNT6 GAPVD1 GATAD1 GCC2 GCH1 GEMIN5 GIMAP6 GIMAP7 GIMAP8 GIN1 GIT1 GLE1 GLRX3 GLRX5 GLUL GMNN GNA11 GNGT2 GOLGB1 GOSR1 GPATCH2 GPATCH2L GPATCH8 GPBP1 GPBP1L1 GPR171 GPR174 GPS1 GRAMD1A GRAP2 GRB2 GTF2E2 GTF3C1 GTF3C6 GZMA H1-3 H2AZ2 H4C9 HADH HAT1 HAUS3 HCLS1 HDHD5 HDLBP HECA HERPUD1 HEXIM1 HIF1A HIPK3 HIVEP2 HIVEP3 HMGN2 HMGXB4 HMOX2 HNRNPC HNRNPDL HNRNPH3 HNRNPU HNRNPUL1 HNRNPUL2 HOMER3 HSD11B1 HSDL1 HSDL2 HSPA14 HSPA1A HSPA5 HSPD1 HSPH1 ID3 IDH3B IER5 IFI35 IFITM2 IFITM3 IFNAR1 IFNGR1 IFNGR2 IFRD1 IFT20 IGFBP4 IGFBP7 IGSF3 IKBKB IKZF1 IKZF2 IKZF3 IL16 IL2RG IL7R IMP3 INO80 INPP4B INSIG2 INSR INTS11 IRAG2 IRF2 IRF2BP1 IRF3 ITCH ITGA5 ITGA6 ITGAL ITM2A ITSN2 JAK1 JMJD6 JPT1 JUN JUND KANSL1L KCMF1 KCNN4 KDELR1 KDM3B KDM5A KDM5C KEAP1 KIF2A KIF5B KLF7 KLHDC3 KLHL6 KMT2A KMT2D KMT2E KMT5A KMT5B KPNA3 KRR1 LAMP1 LAMTOR4 LAMTOR5 LAPTM4A LAPTM5 LARP4B LBR LCP1 LDLRAD3 LEF1 LIG3 LIN7C LMAN2L LMBR1L LMNA LONP2 LPP LRCH3 LRIG1 LRP1 LRP10 LRP6 LRRC8C LRRCC1 LSM14A LSM14B LSM3 LTA4H LTB LY6D LYRM2 LYSMD3 M6PR MACF1 MAD2L1BP MAEA MAFB MAGT1 MAN2A1 MAN2A2 MAN2B1 MANF MAP1LC3A MAP1LC3B MAP3K1 MAP3K4 MAPK1 MAPK6 MAPRE1 MARCHF5 MARF1 MARK2 MATR3 MBD3 MBD4 MCMBP MCRIP1 MCU MDM2 ME2 MECP2 MED1 MED10 MED13 MED13L MED17 MED21 MED24 MED25 MED29 MED8 MEF2A METTL6 MFGE8 MGA MGAT1 MGAT4A MGP MICAL1 MIER1 MIF MIMS1 MKLN1 MKNK2 MLEC MLLT3 MLLT6 MMD MNT MOB1A MORC1 MOSMO MOSPD3 MPC1 MPHOSPH10 MPLKIP MPP1 MRPL13 MRPL15 MRPL18 MRPL23 MRPL28 MRPL3 MRPL34 MRPL43 MRPL44 MRPL51 MRPL54 MRPL9 MRPS10 MRPS16 MRPS18C MRPS21 MRPS24 MRPS30 MRPS33 MRPS34 MSH2 MSL3 MSRA MTAP MTARC2 MTCH1 MTMR3 MTREX MVB12B MYCBP2 MYH9 MYLIP MYO9A MYO9B MYSM1 N4BP2L1 N4BP2L2 NAA35 NAA50 NAB2 NABP1 NAP1L1 NAPG NCBP1 NCBP2 NCOA1 NCOR2 NDE1 NDFIP1 NDUFA11 NDUFA13 NDUFA3 NDUFA6 NDUFB6 NDUFB7 NDUFV2 NEDD4 NEDD4L NEDD8 NEIL1 NELFB NEMP1 NFATC3 NFE2L1 NFKB1 NFKBIA NFS1 NFYB NKIRAS1 NLK NME7 NOA1 NOL11 NOL12 NOM1 NOP53 NOTCH2 NPAT NPC1 NR2C2 NR3C1 NR4A1 NR4A2 NR4A3 NRAS NRP1 NSD2 NSD3 NSMCE4A NSRP1 NTAQ1 NTRK3 NUB1 NUDC NUDCD2 NUDT16L1 NUDT3 NUFIP2 NYAP1 ODC1 OGT ORC4 ORMDL2 OS9 OSBPL8 OST4 OTUB1 OTUD4 OTUD5 P2RX4 P4HB PABPN1 PACS1 PADI2 PAFAH1B3 PAM16 PANX1 PAPOLA PARP1 PARP4 PARP9 PATL1 PAXBP1 PBRM1 PBX2 PCF11 PCNT PDCD4 PDCD7 PDLIM1 PDP2 PER1 PF4 PFDN1 PFDN4 PFDN5 PGLS PGRMC1 PHAX PHC3 PHF20 PHF5A PHF8 PHGDH PI16 PIK3C2A PIK3CA PIKFYVE PINK1 PIP5K1A PITPNB PKNOX1 PLCL2 PLEKHF2 PLEKHO1 PLIN2 PLS3 PLXDC2 PLXND1 PMEPA1 PNN POFUT1 POLB POLDIP3 POLR2F POLR2I POLR2K POMP PON2 POP5 POSTN PPHLN1 PPIB PPIL2 PPIP5K2 PPP1R12A PPP1R12B PPP1R13B PPP1R14B PPP1R16B PPP1R18 PPP2CA PPP2R5E PPP3CA PPP4C PPP4R2 PPT1 PPTC7 PRCP PRDX6 PREB PRKAB2 PRKCB PRKCD PRKCSH PRKCZ PRKD2 PRMT9 PRP4K PRPF18 PRPF31 PRPF38A PRPF38B PRPS2 PRR14 PRR14L PSAP PSMA4 PSMB6 PSMB7 PSMC4 PSME4 PSMG3 PTEN PTMS PTOV1 PTP4A3 PTPN11 PTPN6 PTPN7 PTPRA PTPRC PTPRF PTRH2 PUF60 PYCARD PYCR2 PYHIN1 PYM1 R3HDM1 R3HDM2 RAB11A RAB11B RAB11FIP2 RAB18 RAB19 RAB21 RAB35 RAB5A RAB8B RABAC1 RALGAPA1 RANBP6 RAP1GDS1 RAP2B RAP2C RAPGEF2 RAPGEF3 RAPH1 RASA2 RASAL3 RASGRP2 RASL11B RASSF5 RB1CC1 RBL2 RBM15 RBM18 RBM19 RBM25 RBM27 RBM3 RBM42 RBMXL1 RBPJ RC3H2 RCN2 RCOR1 RCSD1 RDX REL REST RFC1 RFTN1 RGCC RHOH RILPL2 RIPOR2 RNF114 RNF13 RNF130 RNF139 RNF14 RNF145 RNF167 RNF168 RNF6 RNF7 RNPC3 RNPEP RNPEPL1 ROCK1 ROCK2 ROMO1 RPGRIP1 RPL14 RPL15 RPL18 RPL24 RPL29 RPL30 RPL31 RPL35A RPL36 RPL37 RPL37A RPL38 RPL39 RPL41 RPL7L1 RPLP0 RPN1 RPS10 RPS24 RPS27 RPS27A RPS28 RPS29 RPS6 RRAD RRM2B RRP1 RSL24D1 RTN4RL1 RUNX1 S100A10 S100A11 S100A6 S100PBP SACM1L SAMD1 SAMD4B SAMSN1 SAP30L SARNP SASH3 SAT1 SAV1 SBF1 SBK1 SBNO1 SCAMP2 SCD5 SDF4 SEC11A SEC11C SEC13 SEC14L1 SEC24B SEC61A2 SEC61B SEC62 SELENOP SELENOS SEPTIN11 SEPTIN6 SEPTIN7 SERINC5 SERPINE2 SETD1B SETD2 SETD4 SETD7 SETX SF1 SF3B5 SF3B6 SGK1 SH3BGRL SHISA5 SIDT2 SIN3A SINHCAF SLA2 SLAIN1 SLAIN2 SLAMF1 SLC12A6 SLC15A2 SLC1A5 SLC25A23 SLC25A3 SLC25A36 SLC25A5 SLC30A7 SLC35D1 SLC43A2 SLC49A4 SLC5A3 SLC7A11 SLIRP SLK SLU7 SMAD4 SMARCA4 SMARCA5 SMARCB1 SMC3 SMC4 SMDT1 SMG1 SMG6 SMIM15 SMYD3 SNAP23 SNAPIN SNRNP200 SNRNP27 SNRNP40 SNRNP48 SNRNP70 SNRPB2 SNRPD1 SNRPD2 SNX1 SNX18 SNX20 SOD3 SON SP100 SP110 SP4 SPARC SPECC1L SPN SPOPL SPRED2 SPTSSA SRA1 SREK1IP1 SRFBP1 SRP68 SRP72 SRPK1 SRPK2 SRSF11 SRSF7 SSB SSNA1 SSR1 SSR3 SSR4 SSRP1 SSU72 ST6GAL1 STAG1 STAG2 STAM2 STAMBPL1 STAT1 STIM2 STK10 STK11 STK24 STK26 STK4 STOML2 STRAP STRN3 STX4 STXBP3 SUMO3 SURF4 SUV39H1 SWI5 SYVN1 TAB2 TADA3 TAF15 TAF1D TAF5 TAGLN TALDO1 TAOK1 TAOK2 TASOR TBC1D10B TBC1D22B TBCB TBL1XR1 TCEAL9 TCF20 TCF3 TCF4 TDRD5 TEN1 TERF1 TES TET1 TEX10 TGFB1 THOC7 THY1 TIAL1 TIMM10B TIMP3 TKT TLK1 TM4SF1 TMA7 TMBIM4 TMCC1 TMED5 TMEM108 TMEM123 TMEM131 TMEM161B TMEM243 TMEM258 TMEM263 TMEM65 TMSB10 TNFAIP3 TNIK TNPO1 TNS1 TOB1 TOGARAM1 TOMM22 TOMM7 TOR1A TOR1AIP2 TOR2A TOX TP53 TPCN1 TPGS1 TPR TRA2B TRAF4 TRAPPC3 TRAPPC8 TREML2 TRIB1 TRIM11 TRIM24 TRIM25 TRIM26 TRIM39 TRIP4 TRMT112 TRMT13 TRMT1L TRNT1 TSN TSPO TSPYL1 TSPYL4 TSTD2 TTC14 TTC3 TTC33 TTC5 TUBA1C TUBB4B TUBE1 TUT7 TXLNG TXN TXNDC15 TXNIP U2SURP UBALD2 UBC UBE2D1 UBE2H UBE2J1 UBE2Q2 UBE2T UBL7 UBQLN1 UBR4 UBR5 UBXN1 UBXN7 UCK2 UFC1 UFM1 UHMK1 UHRF2 UPF1 UPF3B UQCC5 UQCR10 UQCR11 UQCRB UQCRC1 UQCRFS1 USE1 USF3 USP15 USP24 USP8 USP9X UTP25 UTRN UVSSA VAMP8 VCF1 VDAC2 VDAC3 VEZF1 VPS13A VPS13B VPS18 VPS35 VPS4B VSIR WAS WASF2 WASHC1 WBP1L WDR45B WDR55 WDR82 WDR83OS WHR1 XPA XPO1 XRCC4 XRCC6 XRN2 XYLT2 YBX3 YEATS4 YIPF2 YIPF4 YIPF6 YKT6 YTHDF1 YWHAQ YWHAZ ZBED4 ZBTB1 ZBTB11 ZBTB18 ZBTB20 ZBTB44 ZER1 ZFP36L1 ZFP36L2 ZFP62 ZFX ZMAT5 ZNF276 ZNRF2 ZRSR2 ZSCAN29
